Paper: PMC10870071
Gene lists read by software from the paper's tables and supplementary files (Rummagene). Names were converted to human gene symbols, whatever the organism studied; row order is not kept.

Column: ADVS-11-2305922-s001.pdf-1-Gene_ID
Genes (9): VSIR, CD276, VTCN1, HLA-B, HLA-A, CD86, CD274, PDCD1LG2, CD80

Column: ADVS-11-2305922-s001.pdf-2-HLA-C
Genes (10): PIK3CA, PIK3CD, PIK3CB, PIK3R1, SLU7, TNFSF18, ICOSLG, G3BP1, GAPDH, CD40
